Source: Rummagene, which extracts columns of genes from supplementary tables. Genes are given as human symbols even where the study used another organism, and not in the table's order.

Genes (18): CNN1, GAPDH, IRX4, KCNA5, KDR, MYL7, NANOG, NKX2-5, NPPA, NR2F2, PECAM1, PLN, POSTN, TBX18, TCF21, TERT, VIM, WT1
Column: DataSheet2.docx-2-Gene
Caption: Click here for additional data file

Paper: PMC8815860
